Paper: PMC9302484
Gene lists read by software from the paper's tables and supplementary files (Rummagene). Names were converted to human gene symbols, whatever the organism studied; row order is not kept.

Column: fcvm-09-888818.nxml--JAMs
Caption: markers occludin, claudin-5, and ZO-1 (68). Some hypothesized AS-associated JAMs-interacting proteins are shown in **Table 1**  Hypothesized atherosclerosis-associated JAMs-interacting proteinsJAM-AJAM-BJAM-CJAM-LJAM4TMIGD1ESAM
Genes (5): IGSF5, ESAM, JAM3, TMIGD1, JAM2
